Source: Rummagene, which extracts columns of genes from supplementary tables. Genes are given as human symbols even where the study used another organism, and not in the table's order.

Genes (8): CA9 HK1 HK2 SLC2A1 SLC2A3 SLC2A4 SLC5A5 VEGFA
Column: 11307_2022_1776_MOESM1_ESM.docx-0-Immunohistochemical_marker; 11307_2022_Article_1776.nxml--Unnamed_0
Caption: the research team (EK and AE), who were blinded to the clinical data and [**1**]  Supplementary file1 (DOCX 35 KB)

Paper: PMC10172288
